Paper: PMC5638770
Source: Rummagene, which extracts columns of genes from supplementary tables. Genes are given as human symbols even where the study used another organism, and not in the table's order.

Column: molce-40-9-621-supple1.xlsx-Table_1S-Unnamed_3
Caption: software followed by LFQ revealed VRK1/VRK3-interacting candidate proteins. We characterized 174 and 144 proteins (**Supplementary Table 1**)
Genes (251): ACTBL2, ADGRB3, ALYREF, ASCC3, ASIP, ATP10D, ATP1A1, ATRN, ATXN2, BANF1, BCLAF1, BICD2, BRCA1, CBX3, CCNB1, CCT2, CCT5, CDC37, CFL1, CHAF1A, CHD7, CHTOP, CLCA4, CLDN15, CLIP2, CLNS1A, CMYA5, CNTRL, CORO1B, CREBRF, CS, DBN1, DCTN1, DDX18, DDX21, DDX5, DHX15, DHX9, DLD, DMP1, DNAH2, DPYSL5, DYNC2LI1, EEF1G, EEF2, EIF4B, EMD, EVI5, FAU, FBXO10, FBXO47, FBXO9, GOT1L1, GPR183, GPX5, H1-0, H1-10, H1-2, H2BC26, H3-3A, H4C1, H4C7, HADHA, HMGA1, HMGA2, HNRNPA1, HNRNPA2B1, HNRNPA3, HNRNPF, HNRNPK, HNRNPM, HNRNPR, HNRNPU, HSP90AA1, HSPA1A, HSPA8, HSPA9, HSPD1, IFIH1, IFT38, IGF2BP1, IP6K1, IZUMO1, JARID2, KCTD17, KCTD2, KCTD5, KIF11, KIF14, KMT2C, KRT1, KRT10, KRT2, KRT9, LMO7, LMTK3, LRP1, LRRC10, MACROH2A1, MAD1L1, MAP4K1, MATR3, MDC1, METTL6, MITD1, MOB2, MYCBP, NAP1L1, NCOR1, NOX3, NPM1, NUCB1, NUCLEOLIN, NVL, PARP1, PARP14, PCF11, PCYT1A, PHLDB1, PMPCB, PPM1B, PPP1CA, PPP2R3A, PRDM1, PRDX1, PRKCA, PRKDC, PRMT5, PRPF19, PSMA4, RAB3C, RBM10, RBM44, RPA2, RPL10, RPL10A, RPL11, RPL12, RPL13, RPL13A, RPL14, RPL15, RPL17, RPL18, RPL18A, RPL19, RPL21, RPL22, RPL23, RPL23A, RPL24, RPL26, RPL27, RPL27A, RPL28, RPL29, RPL3, RPL30, RPL31, RPL32, RPL34, RPL35, RPL35A, RPL36, RPL36A, RPL37A, RPL38, RPL4, RPL5, RPL6, RPL7, RPL7A, RPL8, RPL9, RPLP1, RPLP2, RPS10, RPS11, RPS13, RPS14, RPS15, RPS15A, RPS16, RPS18, RPS19, RPS2, RPS20, RPS23, RPS24, RPS25, RPS27, RPS27A, RPS28, RPS29, RPS3, RPS3A, RPS4X, RPS6, RPS7, RPS8, RPS9, SCAPER, SDR42E2, SETD5, SFPQ, SHMT1, SLCO6A1, SNRPD1, SNRPD3, SNRPE, SPIN1, SPINDOC, SRP14, SRSF1, SRSF3, SRSF7, SSB, SSRP1, STK38, SUPT16H, SYNCRIP, TAB1, TCP1, TDRD6, THRAP3, TJP2, TMEM156, TNFAIP1, TNFAIP3, TOP1MT, TP53, TRAF2, TRIM21, TSTD2, TUBB, TXNDC12, UBA52, VIM, VPS11, VRK1, VRK3, WDR77, XRCC5, XRCC6, XYLB, YTHDF2, YWHAQ, ZNF182, ZNF536, ZNF793, ZNF845

Column: molce-40-9-621-supple3.xlsx-sheet_1-Unnamed_2
Caption: potential interacting candidates for VRK1 and 92 potential interacting candidates for VRK3 (Fig. 1D; **Supplementary Table 3**)
Genes (179): ALYREF, ATXN2, BANF1, BCLAF1, BICD2, CBX3, CCNB1, CCT2, CCT5, CDC37, CFL1, CHD7, CHTOP, CLIP2, CLNS1A, CMYA5, CNTRL, CS, DDX18, DDX21, DDX5, DHX15, DHX9, DMP1, DNAH2, DPYSL5, DYNC2LI1, EEF1G, EEF2, EMD, EVI5, FAU, H1-0, H1-10, H1-2, H2BC26, H3-3A, H4C1, H4C7, HADHA, HMGA1, HMGA2, HNRNPA1, HNRNPA2B1, HNRNPA3, HNRNPF, HNRNPK, HNRNPM, HNRNPR, HNRNPU, HSP90AA1, HSPA1A, HSPA8, HSPA9, HSPD1, IFT38, IGF2BP1, IZUMO1, JARID2, KCTD17, KCTD2, KIF14, LMTK3, MACROH2A1, MAD1L1, MAP4K1, MATR3, MDC1, MOB2, MYCBP, NAP1L1, NPM1, NUCB1, NUCLEOLIN, NVL, PARP1, PCF11, PCYT1A, PPP1CA, PRDX1, PRKDC, PRPF19, PSMA4, RPL10, RPL10A, RPL11, RPL12, RPL13, RPL13A, RPL14, RPL15, RPL17, RPL18, RPL18A, RPL19, RPL21, RPL22, RPL23, RPL23A, RPL24, RPL26, RPL27, RPL27A, RPL28, RPL29, RPL3, RPL30, RPL31, RPL32, RPL34, RPL35, RPL35A, RPL36, RPL36A, RPL37A, RPL38, RPL4, RPL5, RPL6, RPL7, RPL7A, RPL8, RPL9, RPLP1, RPLP2, RPS10, RPS11, RPS13, RPS14, RPS15, RPS15A, RPS16, RPS18, RPS19, RPS2, RPS20, RPS23, RPS24, RPS25, RPS27, RPS27A, RPS29, RPS3, RPS3A, RPS4X, RPS6, RPS7, RPS8, RPS9, SCAPER, SDR42E2, SETD5, SFPQ, SNRPD1, SNRPE, SPIN1, SPINDOC, SRP14, SRSF3, SRSF7, SSB, SSRP1, SUPT16H, SYNCRIP, TAB1, TCP1, TJP2, TNFAIP3, TP53, TRAF2, TRIM21, TUBB, VIM, VRK1, VRK3, XRCC5, XRCC6, YTHDF2, YWHAQ
